Paper: PMC11786019
Gene lists read by software from the paper's tables and supplementary files (Rummagene). Names were converted to human gene symbols, whatever the organism studied; row order is not kept.

Column: CTS-18-e70136-s001.docx-1-GENE
Genes (5): SLCO1B1 ABCC4 ABCB1 ABCC3 ABCC2
